Source: Rummagene, which extracts columns of genes from supplementary tables. Genes are given as human symbols even where the study used another organism, and not in the table's order.

Genes (1937): POLI, PAX4, LOXHD1, SLC44A4, TEX35, JPH2, SGSH, SLC11A1, SHISAL1, SELENOH, DCN, ENTREP1, M1AP, SHPRH, ERCC4, TGM2, DIS3L2, LCK, NR2C2, EPHB2, KLHL36, RORC, NSMCE2, TSNARE1, ADCY2, ELFN2, C1QTNF12, MROH7, HOXB1, ZNF862, DENND2B, CHRD, ASTN1, IGLL5, ABCA10, NUDT7, OR52N5, OR10K2, SOX8, CYB561D1, PKNOX1, EPHB6, MSLN, DIRAS1, NANOS2, RASIP1, CLEC14A, SEC14L4, EP400, ITGB6, RTN4R, STARD3, BRI3, CDH13, NOVA1, CACNA1C, BRSK2, DIS3L, ARK2C, NAA40, GUCY1A1, EDN3, ABCA4, TF, VARS1, ULBP3, E2F7, GIMAP1-GIMAP5, PLA2G6, GATD3, NTNG2, MAGEB5, ASL, NWD1, NRCAM, CELA3B, KLRD1, LRRC27, FOXC1, WDR37, CHRM4, CHML, FBLN7, SHD, TGM1, PHYKPL, MUC5AC, MRGPRE, GLYATL1, AOAH, CLEC16A, IGDCC4, MYL2, ZBTB7A, CCL3L3, GCNT2, MCAM, EIF4EBP3, PYGM, OR2T10, FGR, TRIM8, ABCA2, SBK1, P2RX7, DLG3, OR52M1, PLA2G2E, MUC6, PPP2R2C, ATG10, CHMP1A, KLF12, ATP6V1B2, DAAM2, ATP5PD, LIPE, APOBEC3H, MBNL2, ATG9B, RPS6KA4, C14orf39, AK3, RAPGEF3, TG, SORT1, TMSB15B, MUC19, AKR1C1, IRX2, HTR6, FBXO2, IL1R1, RUFY4, PWP2, EHHADH, HEPACAM, ERN2, GREB1, CCDC82, RAMP1, LOC124906010, ZNF475, ADCYAP1R1, MR1, TREML1, LHX6, ISX, ITGB4, TRAT1, PYDC1, EPHA10, TNNI2, TJP1, OR56B4, GNPTG, BASP1, SLC37A1, DLG2, FRMPD3, ANKRD13D, ALK, NEK3, CYP27B1, PAOX, GPR83, CFTR, TBX19, ARHGAP25, ZNF580, TCF12, PER1, PATE4, FBLN2, CDC26, NEU4, CLEC7A, CCDC7, TC2N, NTSR1, SORBS3, APOBEC2, TRPM2, KLK6, WDR64, CDH7, METTL17, ROR2, LTB, ZKSCAN8, C1orf87, MDC1, MAGIX, KCNK2, LHPP, TYRO3, FEZ1, LRP5, NR5A1, S1PR2, PTAFR, ZBTB45, POTEA, CHST11, ARPP21, CACNA1S, TECTA, DBNDD2, APOB, TNFRSF10A, NKD1, ZFYVE19, TMEM41A, CEP97, ADSL, FCGR3A, P2RY1, SLC36A1, CXCL5, ATP5PB, PREX2, DNAL4, CATSPERG, CYP4F12, ACYP1, FAAH, ANKRD27, RNF44, INHBB, RIDA, LHX2, KCNIP3, AMIGO2, POLR1F, PHF13, ASIC1, DISP2, RGS3, CDH19, GPD1, ENTPD2, WASF3, TIE1, MUC2, SEPTIN4, TPCN2, RTL8B, REXO1, SCAMP1, CAPNS1, TMCC2, CFAP61, SFTPA1, PLCL2, SLC15A3, LGI4, ATF1, PATL1, EPPK1, CALB1, KPTN, MAP7D3, BRPF3, D2HGDH, GALR3, KCNC1, ZHX2, GDPD2, LARS2, IL13, PDE2A, PLSCR4, TSPYL2, LIMD2, SHROOM4, DUS2, GJB4, CRB1, DCHS1, TNIP3, FEZ2, HRH3, APLNR, ZNF205, CDH3, BTN1A1, NACC1, C6orf15, GAA, IRX1, PGLYRP2, RBM12B, ALLC, NUDT4, FANCF, ADGRB1, MTCH2, HARS1, DNAJB8, CLTB, TTI2, SRGAP3, FAM220A, MAGEC3, PATE3, MB, GALNT9, IL33R, TOR4A, NTF3, MAPK10, SH3RF3, SLC7A9, B4GALNT1, OAS2, PTPN5, OR5D16, NECAB3, LZTS2, QARS1, ANKRD11, NANOG, TAT, MGAM, TCIRG1, KIF1A, DIPK2B, SMU1, RMP64, MAP3K6, LHFPL1, PKD1L2, NISCH, GGPS1, SMTNL2, GOLIM4, AHNAK2, BEND3, DPP6, THEM4, LRRC49, TRAM2, ASGR1, TLR3, ZDHHC11, IRX6, DLD, CHIA, ZNF584, NR4A2, TNRC6C, JKAMP, CHD5, DBP, NUDT18, RIMBP2, RASSF8, CACHD1, ADAMTS7, VAX2, ENTREP2, MPIG6B, WDR46, ZBTB12, POU6F1, MROH6, COL20A1, MAMLD1, PLD2, PPM1N, MLNR, NR4A3, ABCD1, TTC34, RGS12, GLI3, ARHGAP30, GARNL3, TNFRSF14, ALDH4A1, SERGEF, UCK1, AFG2A, SLIT2, PDIA2, DHCR7, KIF26B, DNAH9, GP1BB, ABHD15, FAM149B1, CD8A, FRRS1, ECHDC3, GIMAP5, RPH3AL, ST8SIA5, CYTH4, TSHZ1, AJAP1, OSBPL8, KATNB1, ITFG1, CCR5, SSC4D, ZNF213, NPDC1, MAPKBP1, KDM1B, MAP2K2, C10orf53, TUNAR, TSPAN12, DCHS2, PRSS12, RNF130, ABAT, HELZ2, RAP1GAP, B3GALT6, SGCE, KLF4, MYOM2, FRMPD2, NUP210, CCDC71L, PCDHB7, ZNF165, DPP7, LAMB3, KDR, LRRC38, VWA8, DDX59, TAFA5, STAC, MUC22, EGF, PLA2G4B, ZNF208, TEDC2, HRCT1, UQCRB, SCAMP4, SLFN5, CPA3, IRF9, TTC16, GRIN3A, ZSWIM4, MPPED1, GAN, LMF1, GPR135, SCAP, NDFIP2, TUBA3E, NANP, HRC, TCEA2, THBS3, LMTK1, PRAM1, MON2, ZNF45, UNC119, GGA1, OPRK1, BHMT2, DTNBP1, KCNJ14, TBX6, CACNB1, CXCL1, SLC24A4, MIOX, PTPRU, BCAS3, TSPAN9, C5AR1, USF2, UNC13A, SAFB, NDFIP1, SPAG7, MYOCD, FOXL2NB, ACO1, IL17B, FLT1, CEP89, ASS1, IFNA1, ZNF575, CNTNAP4, EFNA2, TECPR1, NFATC2, TMTC1, PITX1, TIGD6, FANCG, ZWILCH, WSB2, OR4A5, TCERG1L, CLEC18B, TSEN34, BEST1, CCDC120, IDE, ATP9B, MUC4, CPNE5, CMTR2, KAZALD1, SAMD14, SMIM7, VPS37D, HLA-G, ZP4, ZNF644, PODN, SLC38A8, CAMK4, CD38, CRACR2A, GLE1, TRIM49, SLC2A14, NUDT11, DOK1, CDH26, BSN, COL26A1, DRC4, PARD3B, RGS9BP, LRRC15, CCDC127, EPB41L5, P4HA2, SPPL2B, COL6A3, VAV3, CSF3R, BAIAP2L1, CXCL2, EHBP1L1, CAP2, FMN2, SLC38A12, AQP9, FBXL8, MRPS15, TYK2, COL18A1, TSPOAP1, MAG, ADGRG3, RIPOR1, CEP120, ADAMTS1, GDF6, HCFC2, SEC16A, PFDN5, ARV1, TNK2, RHOD, HP, SLC38A10, CHID1, HORMAD2, ZNF28, PEX5, PACS1, NDUFAF6, SSR2, CLYBL, OR8U1, SNTG2, TMEM121B, HABP2, CACNA1E, ULK3, RXFP3, UCK2, KRT33A, C2CD4A, PET117, FA2H, MRPL15, RIT2, DNAAF5, CRTC2, NIPAL3, TMEM184A, PDE1B, IVD, CHRND, SFRP2, FOSL1, MTHFSD, GNRHR, CLN3, BEAN1, PCDHGA6, GRM8, CIMAP1C, AGBL4, PNPLA8, RNF38, ADAMTS8, ABCB6, MECP2, COL2A1, SLC2A11, RPE65, PGLS, STIM1, HSPG2, OPRM1, OBSL1, UQCRC2, TP53INP1, IGSF8, HLA-DPA1, VWA2, TFR2, PCDHGB5, CCDC27, GUCA1B, PCIF1, DLX3, ZBTB7B, SRRM3, CAMKK2, LOC124903372, BCKDK, NELFB, RAB11B, DNASE1L2, STON2, SLC7A4, IGFN1, PCNP, MBOAT1, CYP2F1, ZNF181, SF3B5, AIF1, PRSS16, EPSTI1, POLR1B, PHACTR4, DRD3, C2CD4B, SLC4A1, C14orf119, TRIML1, DNM3, SAXO4, GRIK4, SPMIP4, TIGD5, HSD11B1L, CD7, ZEB2, SP110, DMWD, TTC29, KNG1, BPIFB1, AMOTL1, TP73, NUMBL, GDF2, TNS2, FBXW5, BACE2, ESPL1, KIF21B, MYO1G, LY6L, MAPK8IP1, C5orf22, ATAD3A, LIN52, FUT4, NIPA1, THRB, DISC1, ANO7, MRPL23, PLD1, RAB9B, EPHA5, PROM2, LHX5, PNKP, SEMA3B, UBAP1L, TXNDC12, MEX3D, ADAMTSL1, TINCR, MPV17, PDE4A, ADRB1, HDAC6, FKBP5, MUSTN1, INPP5J, DSE, LAMA4, MAP4K2, CST4, PCBP3, THBD, AHR, LIMD1, CATSPERT, ANKS6, ZAP70, ADH1A, CDKN1C, GJA1, UBE3B, ADAMTS12, RYBP, ITGAM, H2BC6, PODNL1, NR2F1, NMNAT3, ASMTL, MAN1C1, TLE2, VIRMA, INSRR, POLR2G, GPR26, TBXA2R, RALGAPA1, BZW1, ROGDI, PCCA, HFE, LNPEP, ICOSLG, TXN2, KRTAP19-1, ARFGAP1, NLGN2, GCC2, LILRB1, NKAIN3, BRD1, SNX33, GLS, ZCCHC2, SCRIB, SUN3, AGXT2, PSD4, ARHGEF1, SHANK2, DUSP22, NOX4, ENPP2, ZNF469, SLC35D4, COL7A1, UNC13D, ARHGAP27, SLC45A1, PCNX4, MAP1A, RAB11FIP1, CYP4F11, ITPRID2, SYNM, KLHDC10, SCML1, PRXL2B, STMN3, HEPHL1, RADIL, PROB1, LPCAT2, KRTAP4-3, NEURL4, NNAT, RPL17, SAMTOR, B4GALT2, GXYLT2, ELANE, ERICH1, TPSD1, CPZ, SHC2, FLG2, ROBO4, GALNT17, ZNF225, LAMC3, NME2, NELFCD, PRPF40B, RHPN1, SIRT6, TMEM61, SERPINA5, EPB41L1, CAND2, HEMK1, NR2F2, PUS1, NMBR, GNG7, NOVA2, POU2AF3, MEGF6, BDKRB2, TMEM240, PROSER3, MRPL52, SPACA7, ZIC4, USF1, SIRT7, EGR3, TST, NOXO1, HPS4, PCBP4, ABHD17B, NFIB, POLDIP2, ABHD10, TPRX1, EPHB4, CFAP100, PPARG, PAPOLA, NR3C2, RBBP6, ISOC2, CCDC170, TTC22, DNAJC10, GLIS3, OR7A10, PPARGC1B, NCKAP1L, TSC22D2, SLC27A5, GPR63, ITGB1BP1, SCP2, FAM20C, CD1E, TGDS, NAALADL1, PRPF18, IRX3, FSD1L, GLP1R, RAP1GAP2, HOXB7, SYPL1, HSPA4L, ZDHHC18, PCOLCE2, IGHMBP2, SEPTIN10, CAMK2B, COL12A1, SLC29A2, MIIP, CCKBR, ZFPL1, NDRG1, SLC1A4, MFGE8, STAT5A, SLC16A12, PNMA5, HEATR1, SLC12A7, ZAN, AGT, GRM2, LRP8, MRGPRX2, KIF17, CCDC102B, FREM1, ERC2, SLC4A7, ATP6V0C, LMTK3, FAM3D, LILRB2, ADAM20, NRP2, IFT27, SPON2, RALGDS, POU4F2, TYW1B, PDYN, RET, ESPN, FAIM2, WHRN, CCNL2, IGFL3, H4C2, HNF4G, LAMP2, BRAT1, USH1C, FLT3LG, TBX3, MAPK8IP2, PTPRT, MRGPRG, TRIM36, ZNF541, NECTIN4, KCNA4, RBKS, PDF, SOBP, NUP155, DRC7, FAM120A, L3MBTL1, WDFY2, HDAC3, EPHA8, FNDC1, FBXO32, ACADM, ELMO3, KLC3, SLC7A14, MROH2B, FAM234A, CIITA, COBLL1, ABR, TET3, HECW2, SRC, IRGC, IZUMO4, HINT3, ODR4, HTR7, TXNL4A, ASAH1, CDH12, SHLD1, STX1A, CILK1, H3C6, INSM2, ITGAX, ZNF808, CEACAM20, MATN3, TMC8, RNF166, ZNF112, SVOP, ZBTB20, CLEC11A, STOML1, EMB, CPA5, CCNI2, ARHGEF10L, NME6, YIPF5, RAB13, NID2, FREM3, ARSA, MASP1, ZNF503, RAB3IL1, FRG1, GEMIN6, FOXJ1, KCNH2, NCOR2, PHF19, PLXNB3, THEM6, CDKN2A, XPNPEP1, TIGIT, LRRC28, ZG16B, SSTR5, IDUA, IFT140, KRTAP10-8, CHRNA1, APBA3, CAPN10, ZDHHC14, PDLIM2, CHPF, ADCY5, PDE6A, IL17A, BMP1, ACSM5, NCAPH2, GSTM5, PPP1R17, CYBC1, SLC35D1, NFATC1, PPM1L, PCDHA4, PKN2, HACE1, FABP1, PCDHB3, ENTR1, ANK3, APOE, ADAT2, PCDHGB1, NDUFV3, USP16, TAS1R1, MAPK8IP3, BORCS8, CELF1, RALYL, EPS8L2, UPB1, RANGAP1, THAP8, SPATA33, POR, XKR4, THAP5, ATPAF2, ZNF346, KLHL42, ZNF207, ART5, ZNF3, OR4C15, MARCHF10, FCHSD1, MYO1D, COMP, ALPI, SLCO2B1, SCLY, PCDHA6, RIN3, KRTAP10-12, OR6V1, UPK3B, RUNX1T1, GPR62, TBXT, XRCC3, PRKCB, PRSS38, HOXB9, HTRA3, ITPRIPL1, BPI, CNN2, MYLK, COMTD1, KLF16, ICE2, PCDHGA8, QSER1, TOR2A, APOM, SUN1, OR5I1, KCNG1, TTC5, MICOS13, TNNI3, ZNF280D, IFITM10, PIK3R5, RALGPS1, FAM131C, MPP4, CACNA2D3, NBPF6, B4GALNT2, HS3ST3A1, NTHL1, ATP8B3, IL32, FCHO1, SHCBP1L, RAD52, GFRA2, SIAE, PTGS1, EHMT1, ALKBH3, IL27RA, EDNRA, SYCE1L, SHFL, PSAPL1, GCA, PCDHA1, SLC6A9, NSD1, NRG1, AGRN, SGK2, OR2T6, CHRNA10, COQ5, ARRDC2, CFH, LINGO1, CD36, UTP20, STRC, INSL6, SH2D4B, SEMA4A, U2AF1, CHFR, GPER1, KIRREL2, PLAU, ATG101, RAX2, ELMO2, GRM6, DHRS11, GLDC, FUT6, CRYAB, SHISAL2B, SPDYE1, LRRC7, PIK3R2, ZNF786, BDH1, AIG1, TATDN3, ABCA7, C16orf90, LYPLA1, HES2, RGS6, TSC22D1, QPRT, OSBPL5, CDC37, MYADML2, GREP1, OR4L1, FIBCD1, EP300, ACSS1, ITSN1, ZNF683, RAB27A, PPP1R13B, HYDIN, PNPLA3, DSEL, CCDC33, ZNF70, RDH8, TRMT44, MIA2, TRAF2, GATA4, GPC1, FRYL, BCKDHA, NCAN, SNCA, PLEKHG6, CEACAM6, PIK3C2B, SLC12A1, GRID2IP, LIN7A, EHBP1, ST3GAL4, CBARP, TSSC4, SLC4A3, CAMKK1, TULP1, UCKL1, SEMA4B, MECR, GBP4, PDLIM4, OR1L8, KPNA4, MKRN3, SEC14L3, GPX7, DENND1A, SEC13, LRBA, NOS1, CAPN15, AGAP3, NFKBIE, SCAND3, SPTBN5, RETREG3, TRIM52, NES, PRKCE, SYAP1, ABCB1, DVL2, PRLR, SYF2, SLC9A8, MPP2, ANTXRL, CAPN11, STMP1, UNKL, KLF6, UBE2Z, TET2, SCNN1B, NOTUM, GNPTAB, COL11A1, GALNS, ENO3, PLCE1, ARHGAP23, CCL5, CEP85, ABHD16A, ZNF84, PIGP, HPDL, MYO16, NAPB, CELSR2, MMP9, NTN5, PCDH8, LIAT1, COX7B, STON1-GTF2A1L, C1QTNF9B, PRR7, UBE2L3, TXLNA, HSPA1L, FOXI2, ID3, TMF1, R3HDM4, DNAJB2, ISL1, OTC, FHIP2B, BMP7, PELI2, TNS1, SEMA3F, MAPK11, ANKS3, CTIF, DBH, SNX11, AGPAT5, ZNF548, LMO4, XKR7, TGM3, STK10, GARRE1, COL24A1, RGL3, ANXA3, TRIM68, PLEKHG4B, ZNF792, MAP3K2, POLM, FOXO6, SFXN5, KSR1, C16orf95, MRPL39, FBXL17, ANK2, CNOT6L, SOST, SMTN, ENPP7, PCDHGA5, GSX2, TUBA3C, ACP7, PITPNM1, OR8H3, ARPC5L, PADI4, MTHFD1L, CCND1, CCDC17, SLC25A22, LLGL2, SEPTIN5, TCAP, NXT1, UBE2Q2, NPIPB4, PCDHB10, FAM170A, CYP2A6, HS3ST6, ZNRF2, FGFR4, POM121L12, JPH4, RAPGEF4, JAK3, CHIT1, PAFAH2, CYP2A7, RBM24, TOGARAM2, DCAF11, NFYA, ESYT1, RAB44, TRMT1, UGT2A1, SLC1A7, RGS9, ANKRD60, AFF3, ZBTB48, PIDD1, NUDT16L1, SIGLEC1, WWP2, MYOZ3, DUSP2, PAPPA2, ACSM2A, PCDH18, HPGDS, AANAT, PSD3, SSTR3, GNA12, SUMO2, SYCE1, SORBS2, TDRD9, PNCK, SLC16A5, APH1B, FOXA3, MX1, SEMA7A, GRIN2D, KEL, NT5DC2, NPY1R, MTRR, CHST13, HR, GJC1, GLG1, TTC21A, DDHD1, KLHDC7B, ZFP90, PRR35, HOXA10, NRXN3, IFT122, GATD1, WSCD2, RNPEP, ADGRB2, AMPD2, ERAP2, ANKZF1, CPT1C, KLHL11, RCL1, TTPAL, IRS2, XPO5, PARP4, FRMD6, TSC22D4, ZNF354C, KIAA0319, DDX54, TNFAIP2, RSPH3, PLOD3, UTS2R, SLCO4C1, IFITM3, MBTPS2, NPHS1, ZFR2, SLC16A11, TBC1D1, CHRNA4, SLC6A20, TNNT2, CD6, TSPAN16, TGFBI, CRTAC1, CELSR1, WDR90, VWF, TAPT1, CTSA, PGGHG, USH2A, HTR1E, SLC34A3, KRT5, OR8I2, GPAA1, OR5B21, MTDH, NRN1, DRC1, ATP13A5, LRRC56, PRKAG1, COL1A2, DTX4, ZXDC, TYROBP, SPIN2B, SYMPK, CIAPIN1, LITAF, TMPRSS11D, SH3PXD2A, MOK, NHERF2, WIPI2, APPBP2, POLR3E, FCAMR, TMC6, DLL1, ITGB2, MYCT1, SIK3, IFI16, GABRA6, DAP, ZNF77, GSTM4, RIN1, NTRK3, KRT6A, SLC30A8, CACNA1A, CPNE1, STAB2, MGP, RAP1A, GPHA2, GLB1L2, AGK, CAPN1, SLC7A3, CBY3, CNTNAP1, ZNF251, LAMB2, ATG4B, SEPTIN9, SBNO1, CERCAM, CDH2, COMT, PSME2, MOV10L1, ABHD14A, RAET1E, SEMA5A, FCRL5, NDUFS7, RPH3A, FAM135B, BPIFB2, PDXP, LGR6, TSPAN32, SFSWAP, POLR2E, PIGN, ADARB2, NOS2, LRRK1, CRYM, EVI5L, SREBF1, NUP54, CDAN1, C1QB, HHAT, RFNG, MYO1C, TMEM101, SSTR4, NCALD, SLC22A2, PGF, COX19, TSC2, MYO15A, AMBP, HTR4, BAHD1, CNIH2, SLC34A1, FCRL4, LMX1A, OR56A1, DGCR8, KCNQ2, PATL2, CHRAC1, IKZF4, TCL1A, CCDC9B, SLC4A4, SLC6A5, LAIR1, SH3PXD2B, LCE1D, LAMB4, PGS1, PARP10, DMAC1, KNTC1, C8orf90, SYNGR1, PIGG, SAMD15, PIGQ, PCDHB5, OR2B11, HYAL4, SLC26A1, NSMF, SKOR1, CDH11, SLC6A12, FBXO15, UBE2E3, GJB2, SS18L1, ANKMY1, ACRBP, ZDHHC22, BICRAL, CPT1A, NOC3L, SIVA1, FRAS1, DIP2A, PLXNA1, ANKRD40, MAP3K11, MSRA, TLCD3B, HK2, NEUROG1, TLE5, EFCAB6, CSF2RB, CAST, FAAP24, CDK5R1, KCNQ1, CHST4, CTNND2, SLC35F3, ADAMTS9, GLI2, ZNF667, CDK18, CPAMD8, C11orf96, NOP53, TLE6, PIANP, DENND2A, GAD1, ALDH1L1, MIOS, KHNYN, NXPH3, PFDN6, AHRR, CD320, LOXL1, CABYR, PDE3B, ZNF391, KLHL17, ITGAV, FN3KRP, SLC47A2, RPS5, ESR1, PXDN, DBNL, GNAS, PTPRK, ABCD4, PCID2, RTP5, GDPD5, ASCL4, FYTTD1, C1QTNF6, ILDR2, ZBTB24, IGF2, PROK1, HLA-A, TMEM216, GRIA1, IFRD2, IL31RA, BAZ2B, MTHFD1, FIBP, DPF3, KANTR, ZFYVE28, LGALS7B, XIRP1, DROSHA, SV2C, TGFBR3L, AXIN2, KRT3, ACTRT2, GUCY1A2, TMEM94, GAK, ACOX2, NDUFC1, KCNQ4, IL16, LENG9, PTPRD, SAXO5, STARD13, SPAG6, SLC47A1, KDM2B, TNFRSF19, DNAAF3, LRFN5, ANO10, SMG6, ATRIP, PTGER3, GSTZ1, PPFIBP1, NALCN, PLCG1, TNC, FBN2, PRR5, CAPN8, RND1, ZNF333, MCF2L, ZNF783, RELT, SPRY1, ZNF500, TBC1D9B, DNAH5, CCDC142, CDK10, DCBLD2, MAPK13, MDGA1, BLK, CFAP73, ZNF778, FAM131B, FCAR, KMT5C, HLCS, FUT8, RYR1, TTYH2, SLC4A8, MOGAT3, PCSK9, TMEM38B, NCOA4, LSP1, SLC30A10, ZC3H12A, FBXL7, PLAC8, SHANK3, FAM117A, PPA2, TNPO2, ST3GAL1, GOLGA6B, GAL, GOLGA7B, TMEM44, LLGL1, ARSI, MYOM1, DNAJA3, ADHFE1, ACACB, CSMD2, SRBD1, SCAF4, HAPLN3, ATP10D, ATP12A, AMPD3, TBC1D17, ERBB2, INSC, CLCN7, EGR4, NPC1L1, E2F6, SEL1L2, SRRT, IZUMO1R, PIAS2, RREB1, GNAQ, BCL3, TCAF1, MAPK4, MRGPRF, NEUROD6, ANKS1B, SMR3A, PANK4, HLA-DOB, P4HTM, ARHGEF10, FRY, ADCY6, ATP2C2, SELENOT, WWOX, TERT, FAM111A, INPP5A, ETV3L, ZNF556, UBAP2, DNASE1, CTSC, PTX4, ADAMTS14, LCE1C, MSC, AUH, KNDC1, HIVEP3, KCNH4, PFKL, PREX1, C12orf43, SLC43A1, ARHGAP32, SPNS3, NFATC4, CFAP53, AQP5, AGBL3, NECTIN3, TTC28, OPRL1, NUDT1, RNF126, ZNRF4, HMCN2, SLC26A8, KIF18B, SERPINB6, PLK3, NLGN1, CEP192, AMY2B, TATDN2, TBX1, OGFR, TSPAN19, SH2D6, ESAM, SLC6A15, FCHSD2, OSBPL3, ATP13A3, SRL, COLGALT1, PALM, CHERP, CD63, OPRD1, STARD8, GMPPA, ASH2L, CD247, PTPRN2, HLA-DQB1, ITPRIPL2, GAB4, LTBP3, TBL3, B3GNT5, MICU1, RANBP17, ANKRD55, POMK, C1orf159, NFIC, PCNT, ATP2B3, CCN1, CCKAR, IL4I1, TRIM25, GRM7, CEP72, TMPRSS4, OR1N1, UROS, LCT, ADIPOR2, ADRA1B, MECOM, PLK5, DEF8, HVCN1, AIPL1, DNAH11, QDPR, CSMD1, ADAP2, CCND3, TSSK6, DELE1, QTRT1, MICALL2, QRFP, HIF1AN, B3GNT6, SLCO4A1, TRA2A, RPUSD2, MCHR1, C2orf92, TIAM1, ACTG2, GCKR, FBLN1, FADS1, GPR88, KLRB1, SYK, TBC1D24, MYORG, TSPAN33, SV2B, MYO5C, POU2F2, SPRY4, EEF1A1, IGSF9B, NAALADL2, CYP1B1, AHCTF1, PCDHB11, MACROH2A2, HS3ST3B1, CLSTN3, TLR4, OLFM1, GLIS1, SCN5A, LEF1, WDFY4, RRP15, HTR1B, CCDC88C, ADAMTS10, PRF1, OARD1, CHP1
Column: 10815_2019_1438_MOESM2_ESM.xlsx-Sheet1-Ensembl_ID
Caption: with a mean expression of 0.05 or greater were considered for analysis, resulting in **2**  List of significantly altered transcripts between AMA and donor control (DC) blastocysts (Q < 0.05). (XLSX 298 kb)

Genes (1939): ATF1, HS3ST3B1, MAP7D3, LAMB4, IL16, FA2H, TEDC2, SYCE1, LTBP3, FLG2, FBXL8, STARD8, SOX8, SIRT6, LHX5, HSPG2, GAD1, CACNA2D3, KRT3, SPIN2B, CHIA, PLAC8, EPHA8, HLA-G, MUC22, DMAC1, TNIP3, FOXL2NB, ZC3H12A, CD38, PCID2, PCIF1, TSPAN9, GABRA6, PCDHB3, EGF, TUBA3E, TGM2, ADAT2, SAMTOR, ST3GAL4, AMOTL1, PIGQ, ACSM5, CSF2RB, CLEC14A, RANBP17, AIF1, EVI5L, EPHB2, SEMA5A, AIPL1, FHIP2B, FAM20C, AKR1C1, NTN5, ELFN2, ZNF783, RHOD, TET3, NOVA2, AIG1, GALR3, CNOT6L, USF2, HOXB9, OR10K2, ATP5PB, NR3C2, ZNF469, ADGRB2, SLC26A8, GMPPA, SEC16A, GIMAP5, PDLIM2, SAMD15, DLG2, CAPN10, JPH2, PATL1, KLRB1, ADAMTSL1, MAP3K11, CHERP, R3HDM4, PRR35, ENO3, KIF1A, SIAE, BHMT2, ENPP2, TF, CCDC88C, SSTR5, GLS, P4HA2, WDR37, LGI4, PRSS16, TIGD6, RIDA, GLG1, DUSP2, MOV10L1, NRN1, FOXO6, KIF26B, LRRC28, FMN2, TPCN2, CEP120, GCKR, FGFR4, OLFM1, HORMAD2, TET2, MTHFD1, TLE5, BEST1, TSC22D4, UNC13D, TOR4A, PCCA, ACADM, SAXO5, ZNF28, SLC24A4, NHERF2, ERN2, CDH3, RRP15, EEF1A1, MICALL2, ARHGEF10L, ACOX2, PIK3R2, MLNR, ZBTB20, CHPF, MBTPS2, AOAH, MYO1C, CATSPERG, DRC7, FOXC1, H3C6, FBLN2, SPTBN5, TMTC1, ANKRD27, KCNQ2, WDR90, LMTK3, ZNF584, NRXN3, AGRN, PLXNA1, MAP4K2, MROH7, KCNC1, TPSD1, PIGG, LCK, SEC13, DVL2, STAC, DPF3, AGAP3, CXCL2, GUCY1A1, ZNF112, GRM6, SMG6, GOLGA6B, C16orf95, CDAN1, SLC2A14, PCOLCE2, MR1, THAP8, BASP1, C1QB, GRID2IP, FBXO2, KCNQ1, KRT6A, HTRA3, HLA-DPA1, BMP1, CFAP73, NEURL4, RIN1, JAK3, ATP12A, UROS, CLSTN3, LIMD2, ULK3, UQCRC2, SIK3, NFATC4, SCAF4, TXNDC12, THEM4, TSC22D2, INSL6, PANK4, HEPHL1, ISL1, PAX4, EPSTI1, WSCD2, NANOS2, GUCY1A2, DNAJC10, RNF166, PAFAH2, CILK1, ENTR1, GJC1, ESR1, TNS2, OR2T6, CAP2, POLR2G, TMEM61, LHPP, ST8SIA5, FLT3LG, ADAM20, PLEKHG4B, ZKSCAN8, SIGLEC1, ABCA2, PSD4, CDK10, HR, ANKRD55, PRLR, MDGA1, NEUROG1, OR8H3, SHD, NMNAT3, XPNPEP1, CBY3, SIVA1, TTC21A, LRFN5, QDPR, SIRT7, B4GALNT1, TREML1, CLEC18B, HARS1, PAK6, JPH4, ANKZF1, MYO15A, ADAMTS12, PCDHA4, LIN7A, ZNF500, IRS2, TYW1B, RNPEP, OPRM1, MOGAT3, CATSPERT, RTP5, APOB, ZNF280D, POLM, TMEM240, TTI2, OR52R1, PTPRD, ANK2, GCNT2, GIMAP1-GIMAP5, LRP8, CD63, ABCB1, RAD52, TMEM184A, ZNF541, RBKS, SLC6A9, RADIL, KCNQ4, TSEN34, SELENOT, SLC4A4, HIF1AN, CYP1B1, DCN, BAIAP2L1, CRTAC1, INSM2, CERCAM, FRYL, PCBP3, SPATA33, BRD1, MUC4, REXO1, STIM1, UNC119, SH3RF3, BAHD1, TJP1, KLHL11, HLA-DQB1, SLC27A5, GXYLT2, SPDYE1, SLC9A8, ADSL, PUS1, BLK, SRRT, ZNF683, DBH, LIMD1, MAPK8IP2, SLC35F3, PNCK, HEPACAM, ARFGAP1, NCOR2, CSMD1, C10orf53, MCHR1, E2F7, TLR3, RBM24, ZBTB45, ATP6V0C, HOXB7, DIPK2B, MUC19, RCL1, MYOM2, IGDCC4, ISX, SSTR4, SLC7A4, NFATC2, ZNF205, GJB4, TEX35, ASCL4, DISP2, ANKS1B, SMTNL2, NUP155, LRRC56, TSPAN16, PCDHB10, NOX4, SFSWAP, RAP1GAP, FRMPD2, XRCC3, SLC47A1, PRXL2B, TSPOAP1, FBLN1, FOXI2, CCDC120, NOXO1, CCDC142, TTYH2, POLR2E, SLC47A2, RAPGEF4, ANKRD13D, TBC1D1, C1QTNF9B, TYK2, NANP, TCAF1, TCL1A, FREM1, PGLS, PHYKPL, SCAP, STAT5A, GSTM4, FIBP, BEAN1, DNAH5, ARPP21, RSPH3, ALKBH3, TAPT1, ADCY5, NFIC, HTR1E, ADCY2, PELI2, NECTIN4, SLIT2, CST4, PREX1, CNN2, ANKS3, CEP72, BCL3, FAIM2, DUS2, OR2B11, CRYAB, KNTC1, TOR2A, CDH13, RHPN1, ARHGAP32, MYOZ3, IL1R1, COL18A1, NCALD, PLA2G6, SEC14L3, NUMBL, FOXJ1, HES2, DNAH9, CCDC127, EFCAB6, IL17A, LIPE, SCNN1B, FCHO1, BACE2, NOS2, MAPK13, TMPRSS4, POU4F2, AHR, MAPKBP1, ZDHHC22, FANCF, ABHD16A, TAS1R1, SLC12A1, ABHD14A, ERICH1, TGM3, HELZ2, TTC28, MPIG6B, DOK1, ASIC1, SERGEF, TBX6, OR51F1, TERT, GNRHR, CLEC11A, U2AF1, ZNF207, SLC38A8, FRAS1, TLE2, KSR1, DLG3, HK2, ACSS1, PIAS2, MYO1G, DHRS11, SYCE1L, CHST4, SLC22A2, HOXA10, MAPK8IP1, HRH3, SPNS3, DNASE1L2, NCKAP1L, PLD2, ATP2B3, PLCE1, ICE2, TRAF2, SPON2, TUBA3C, CAPN11, ODR4, C2CD4A, AMY2B, TMEM41A, HTR1B, GLB1L2, KLHDC10, THRB, MPV17, TCF12, NELFCD, MYOCD, RGS6, CAMK4, HMCN2, IGHMBP2, SHANK2, PADI4, SLC44A4, ZNF208, NR4A2, CHID1, SLC34A1, SHC2, CCKAR, NALCN, PRPF18, VWA8, USH2A, ARHGAP30, TNK2, HYDIN, FAM220A, FAM135B, MYO18A, MAPK4, CCNL2, MRPL15, PEX5, PTPRU, PSME2, CAPN8, FRY, AJAP1, GPR63, ZG16B, TNFAIP2, CDC26, ENTPD2, CHIT1, IRX2, ZFPL1, PPA2, ADHFE1, MIOX, LAMA4, CYP4F11, SUMO2, CIAPIN1, PTPRK, GAL, LAMB3, KATNB1, SPRY1, SLC6A15, ZFYVE19, TYROBP, ARRDC2, OR8U1, APBA3, ATG10, PREX2, C1QTNF6, CCDC170, TATDN3, TNFRSF14, EFNA2, VWA2, NECAB3, SLC15A3, CTSC, PRPF40B, ABR, DIS3L2, CEP97, QSER1, GNA12, NDUFS7, SEMA7A, NXPH3, MYO16, AUH, TMF1, RAMP1, ZNF333, MSLN, TUNAR, CHRND, SPMIP4, CA5A, SLC7A9, CCDC102B, PPM1N, TMEM94, GP1BB, HLA-DOB, RGS9BP, SHCBP1L, FCRL4, WHRN, TSPAN32, NR5A1, WWOX, GAA, WASF3, SLC25A22, QTRT1, OR4C15, ITPRIPL2, MYO5C, UBE2Z, GRM8, ADGRB1, AMPD2, TMEM101, IL31RA, AGBL3, RTL8B, ZBTB12, STARD3, AHNAK2, THBD, FAM131C, RAP1GAP2, FGR, ILDR2, DCHS1, ARHGEF1, LCT, ARSI, CDKN1C, NPEPL1, CHRNA1, CPA3, IRX6, LITAF, PATE4, BRPF3, TULP1, ZDHHC18, GATD3, SLC36A1, EPHA5, NR2F1, FAAH, YIPF5, IFITM10, INHBB, H4C2, GRIK4, FUT6, PAPOLA, MICOS13, GDF2, OPRL1, MUSTN1, RAPGEF3, C12orf43, RIT2, FOSL1, NSD1, SPPL2B, ATPAF2, CPT1C, NDUFC1, SPAG6, CPNE5, APOBEC2, HNF4G, ZNF346, ABCD1, ZAP70, SHLD1, FAM117A, GUCA1B, ABHD17B, AGBL4, GRIA1, IDUA, NPIPB4, CHML, C2CD4B, PFDN6, PLCL2, TSC2, PRSS50, GAK, NRCAM, CTIF, ZFP90, THBS3, PIGP, MYO1D, PDE3B, TLCD3B, SV2C, ZNF181, MSRA, CAMK2B, TNS1, HIVEP3, MX1, PIGN, ARPC5L, GLI3, SYNGR1, BCAS3, NPY1R, ADAMTS8, BPIFB2, CCDC33, LEF1, UCKL1, IFT122, VPS37D, UNC13A, DCBLD2, DBP, EPPK1, CD6, KRTAP4-3, EPHA10, TNNI2, ZNF391, DNAJB2, FCAMR, SVOP, STOML1, GOLGA7B, IFNA1, RIMBP2, TSPAN12, TRIM36, RAB3IL1, GDF6, KLF16, CYP4F12, SLC34A3, USF1, NR4A3, FEZ2, ANTXRL, UBE2Q2, ATP10D, NLGN2, RPUSD2, ITGAM, SRRM3, C5orf22, IL4I1, SFRP2, PRAM1, FABP1, PAOX, SLC7A14, MSC, SFTPA1, SH2D6, NACC1, IRF9, PFDN5, TNPO2, RORC, PACS1, KPNA4, ATAD3A, MUC5AC, LAMB2, ZFR2, GNPTG, RETREG3, CCL3L3, COQ5, RXFP3, COL20A1, FAM131B, PCNT, SHISAL2B, CACNB1, WWP2, NOP53, EGR3, RPL17, NCOA4, DSEL, TSHZ1, IL17B, OR1L8, SLC26A1, ULBP3, GPR135, OR5B21, OR2T10, MRPL39, GJA1, CSF3R, C2orf92, MRPS17, ATP13A3, SYK, ZNF77, PIANP, AXIN2, FEZ1, CHRD, ZNF792, B3GNT5, ANKRD11, KAZALD1, UTS2R, TBXT, MAP3K2, SLC29A2, CALB1, MYOM1, ADGRG3, LRRC7, CRB1, PRF1, EDNRA, UCK1, KCNG1, RPH3AL, DIS3L, EPB41L1, TRIML1, ZNF862, TTC22, EHMT1, MTRR, VWF, ASAH1, OR5I1, MYCT1, HS3ST3A1, PDIA2, PROK1, CAMKK2, LRRC49, PCDHB5, METTL17, HVCN1, CACHD1, SEMA4B, KLF6, GARRE1, HTR6, ZNF786, ARHGEF10, CDC37, CELSR2, PCDH8, AQP9, ZSWIM4, GSX2, PHACTR4, IZUMO4, ITSN1, ISOC2, POM121L12, KCNJ14, RNF38, NDUFAF6, C1orf87, HHAT, NME1-NME2, ENTREP1, HTR7, ANO7, HS3ST6, PROM2, DELE1, UBE2E3, ZP4, BPIFB1, DENND2B, ADRA1B, EXOC3L2, WDFY4, STON2, UTP20, SLC1A4, PLSCR4, TECPR1, HP, MAG, MPP2, JKAMP, ZDHHC11, TRA2A, ZEB2, MT-ATP8, PITX1, BICRAL, PSAPL1, CAPN15, TAFA5, ABCA4, NUDT1, TRMT44, ACP7, PPP1R13B, ZNF45, OGFR, PPARGC1B, LMO4, CEP192, POLR1B, PFKL, LPCAT2, PNPLA8, ATP5PD, EMB, LLGL2, FCAR, PATE3, HRCT1, CDH2, DEF8, TCEA2, VAV3, ZNF778, FBLN7, ACSM2A, GSTZ1, ANKRD40, ZBTB7A, SV2B, NOVA1, KRTAP10-8, GNAQ, COX19, IRGC, HDAC3, NUDT11, TNNI3, TTC34, USH1C, DDHD1, KLHDC7B, TRIM52, TNFRSF10A, ANXA3, FIBCD1, SRBD1, GDPD5, NUP54, CTSA, POR, GRM7, TGM1, STARD13, ZNF70, CYP27B1, FLT1, NAALADL1, ITPRIPL1, NFYA, KNG1, FKBP5, ACTRT2, ZBTB48, COL6A3, NPDC1, SEC14L4, NFATC1, ABCA10, CHFR, ZCCHC2, CD1E, CNTNAP1, GAN, CSMD2, KNDC1, RAX2, NIPAL3, DNAH11, PKNOX1, PTX4, SRC, HPS4, ZDHHC14, PCNP, HSPA4L, MB, SLC4A7, FRMPD3, BCKDHA, SGCE, WDFY2, RALGPS1, ERAP2, RAB11B, FAAP24, SLC6A20, GDPD2, CHD5, TLR4, PRR7, PODNL1, LGALS7B, ACACB, ICOSLG, CACNA1C, ECHDC3, PHF19, XIRP1, RBBP6, PPM1L, SYNM, FBXW5, NR2F2, ZNF667, GAB4, MDC1, PCDHB11, CFTR, CHP1, ERBB2, LCE1C, SOST, SPAG7, ABHD15, ZNRF4, MYLK, GATD1, IFITM3, MFGE8, PROSER3, ANKRD60, KMT5C, SRGAP3, CXCL1, TMCC2, TTPAL, IGFL3, TMEM44, ZNF575, MACROH2A2, ALK, SEL1L2, EPHB4, PRKCB, C11orf96, GPC1, TXNL4A, NWD1, PCDHGB1, C14orf119, ATP2C2, SLCO4A1, PDLIM4, SLC38A12, HSPA1L, AQP5, MAGEC3, IGF2, NELFB, ESAM, CCND3, ZNRF2, POLR1F, SS18L1, OR56B4, TBL3, MAN1C1, PLXNB3, LHX6, PARD3B, LTB, SLC12A7, GPR83, SAFB, MOK, TNNT2, CAMKK1, FOXA3, ERCC4, NUP210, FCRL5, SH3PXD2A, FAM111A, ABCA7, KANTR, TBX19, PDYN, MEX3D, CHRNA10, NUDT18, DCHS2, LAIR1, PLEKHG6, SLC4A1, SYF2, OPRK1, PLOD3, GPD1, INSRR, QPRT, DISC1, PARP4, PHF13, ANKMY1, ZNF644, PNKP, RPS6KA4, GBP4, OR52M1, FRMD6, AMPD3, SLC35D4, SGSH, GCA, ADAMTS10, RIPOR1, DUSP22, LZTS2, SPRY4, SSC4D, GALNT9, KLHL17, RALGAPA1, IDE, PLK5, SLCO2B1, BZW1, SHISAL1, FNDC1, IGLL5, MTCH2, COL24A1, NEU4, ROBO4, CFAP100, GRM2, TAT, ZNF580, ADIPOR2, SLC7A3, GSTM5, SMIM7, TIE1, IKZF4, EHBP1L1, ALLC, SNTG2, LINGO1, TATDN2, POLDIP2, PLA2G2E, CELF1, PPARG, KLF4, SEMA3F, EPHB6, ABHD10, GLE1, MYORG, NTNG2, NR2C2, OTC, RASSF8, PCDHGB5, SF3B5, CAPN1, FAM170A, ELMO3, NXT1, KIRREL2, HTR4, PCDHGA5, PLAU, RASIP1, PGGHG, ST3GAL1, HFE, ZNF251, LCE1D, OR7A10, NOTUM, CRYM, RGL3, ABAT, FUT4, PNPLA3, IZUMO1R, RPH3A, TBC1D9B, CDH7, B4GALT2, COMP, NTHL1, NTRK3, LRBA, CCDC71L, PLCG1, KLC3, TDRD9, DENND1A, HINT3, TGDS, CLYBL, TBC1D17, PCDHGA8, MAP1A, TSC22D1, PRSS12, HEMK1, MIOS, SMU1, CPNE1, MRPS15, MRGPRG, TGFBR3L, ZXDC, UNKL, DAAM2, ID3, APLNR, PTGER3, PATL2, SREBF1, KLRD1, DRC1, CLEC7A, RAP1A, MASP1, LMX1A, KCNH2, C16orf90, PSD3, TSPYL2, KRT5, DNM3, COBLL1, TRIM8, CAST, D2HGDH, POU2F2, RPE65, ELMO2, SLC30A8, ADAMTS14, GPER1, ZAN, NUDT7, RGS12, DIP2A, GREP1, ITGB6, GREB1, KRTAP19-1, ZBTB24, ROR2, SNX11, ESPN, INSC, TLE6, SUN3, MTHFSD, OR4A5, IVD, CD247, UBAP2, LHX2, ENTREP2, APPBP2, ADCYAP1R1, SLC2A11, NLGN1, IFI16, PDE1B, MUC2, RYBP, ASL, NDRG1, CHRAC1, CRACR2A, MAP3K6, POMK, COL7A1, ATG4B, NMBR, TRIM49, MGP, TSPAN19, NPC1L1, MAPK11, TRPM2, ZNF548, LGR6, ABCB6, MCF2L, LRRC15, PCDHGA6, STON1-GTF2A1L, CD320, PITPNM1, PIDD1, SLC4A8, AANAT, FANCG, SYAP1, TBC1D24, OBSL1, ACYP1, MRGPRE, KCNK2, SHROOM4, COL26A1, ACO1, TMEM121B, GARNL3, SFXN5, KCNA4, PDXP, C6orf15, SLFN5, LHFPL1, ZNF503, PCDHB7, CFAP53, ZNF213, BRSK2, CAND2, PPFIBP1, POLI, DLD, CPAMD8, GPR88, NT5DC2, SHFL, EGR4, NSMF, FAM120A, ALDH4A1, TMEM38B, INPP5J, MEGF6, NCAPH2, RAB11FIP1, GJB2, PRKCE, KLHL36, AGK, GFRA2, DGCR8, SEMA4A, KHNYN, CRTC2, GOLIM4, TIAM1, HLCS, INPP5A, TST, SLC1A7, WIPI2, NFKBIE, PET117, RGS9, BEND3, ENPP7, SRL, PTPN5, APOBEC3H, ANO10, STK10, RAB27A, CACNA1E, CCDC27, PIK3C2B, SORT1, FN3KRP, RND1, RALYL, MTDH, ZNF84, SCAMP4, THAP5, ASMTL, IQCJ-SCHIP1, ASH2L, KCNH4, UBE2L3, C1orf159, APOM, PDE2A, NKD1, LIAT1, NRG1, FADS1, GNG7, GNAS, CYBC1, CDK18, MPP4, PNMA5, NES, SNX33, SKOR1, SSTR3, CABYR, LSP1, PCSK9, C14orf39, DNAAF3, NUDT16L1, MKRN3, LYPLA1, COL2A1, TYRO3, ALPI, MAMLD1, LRRC38, PLK3, LRP5, B3GNT6, OR1B1, TP73, CEP89, NANOG, OR56A1, UPB1, SORBS3, COMTD1, ABCD4, SSR2, ADAMTS7, DBNDD2, WSB2, PCDHA6, TMEM216, PTGS1, AGXT2, TSSK6, ETV3L, RBM12B, CCDC7, DPP6, FAM3D, PLD1, CFH, DTNBP1, FSD1L, CCNI2, SLC16A5, PODN, XKR4, CNIH2, ZNF556, PAPPA2, SUN1, KIAA0319, GALNT17, VIRMA, SORBS2, SPACA7, MATN3, FRRS1, ITGB2, TMSB15B, HABP2, MRPL52, NME6, NEUROD6, BDKRB2, ARHGAP23, DIRAS1, MGAM, PLA2G4B, ARSA, TSSC4, E2F6, ATP13A5, ASS1, DCAF11, P4HTM, ITGB4, TRIM68, SCN5A, SLC30A10, PCDHA1, GGPS1, AK3, SERPINB6, CD36, CLN3, SLC43A1, POLR3E, PIK3R5, SEMA3B, CIITA, OPRD1, RAET1E, CPA5, PGF, ADARB2, CACNA1S, RIN3, DNASE1, RPS5, SP110, TG, NDFIP2, PDF, XKR7, ZNF225, ATG9B, HCFC2, ASTN1, OR6V1, BRI3, ZIC4, EHBP1, SHPRH, CYTH4, OARD1, CCN1, DNAJB8, RNF126, TIGIT, MIIP, PRKAG1, RALGDS, FUT8, SCLY, ALDH1L1, DNAJA3, GALNS, ANK3, IFRD2, HEATR1, FCHSD1, LRRC27, ADCY6, PCBP4, HACE1, GATA4, TXN2, APH1B, OSBPL5, MRGPRF, COX7B, CPT1A, GLIS3, ADAMTS1, NRP2, GLYATL1, C1QTNF12, S1PR2, KCNIP3, ZNF3, IRX1, TC2N, HRC, GPR62, KDR, MON2, RNF130, ITGAX, UBAP1L, SAXO4, GRIN3A, RELT, NISCH, PTPRN2, GPAA1, ARV1, PYDC1, COL11A1, SLC16A12, MCAM, FCHSD2, CHRNA4, CHRM4, RMP64, DENND2A, SLC6A5, DNAL4, TOGARAM2, COLGALT1, MAGIX, CHST13, CDH11, TGFBI, DLX3, AHCTF1, TCIRG1, ATP6V1B2, MAP2K2, TBXA2R, PSMA2, POU6F1, ROGDI, POTEA, PER1, CLCN7, UBE3B, PXDN, SH2D4B, ATRIP, CHST11, NEK3, SCAMP1, IGSF8, RDH8, CD7, DMWD, ZBTB7B, ADRB1, TTC29, CEACAM6, UQCRB, TMPRSS11D, FYTTD1, DHCR7, CELSR1, TTC16, NDUFV3, B4GALNT2, SELENOH, OSBPL3, EPB41L5, PCNX4, USP16, FBXL7, NID2, UCK2, LAMP2, ARHGAP27, LMTK1, RREB1, NBPF6, HLA-A, TTC5, COMT, SOBP, GPHA2, TP53INP1, LNPEP, M1AP, P2RX7, GCC2, NCAN, NDFIP1, RAB9B, CXCL5, KIF21B, ZNF165, IL33R, TINCR, KLF12, ACRBP, CPZ, MIA2, GLDC, EPS8L2, ITGAV, L3MBTL1, HOXB1, EHHADH, CD8A, HYAL4, ARHGAP25, MECR, NOS1, MAPK10, ITFG1, SGK2, ATP8B3, SCAND3, GEMIN6, LOXL1, MECP2, ADAP2, DNAAF5, RANGAP1, ZFYVE28, PROB1, STMN3, CACNA1A, CCDC82, LMF1, GLIS1, MUC6, TSNARE1, ART5, GRIN2D, DPP7, ERC2, ARK2C, BMP7, PTAFR, SHANK3, SLC4A3, PALM, BTN1A1, HPDL, SAMD14, AFF3, PYGM, OR8I2, DSE, KPTN, BDH1, FBXL17, SERPINA5, RET, AHRR, SLC45A1, CELA3B, MROH6, HAPLN3, STMP1, RYR1, NPHS1, EIF4EBP3, LRRK1, RNF44, MAPK8IP3, SLCO4C1, WDR46, NTF3, MECOM, DTX4, MBNL2, SLC6A12, CAPNS1, EP400, PKD1L2, RUNX1T1, AMBP, CCDC17, CCKBR, HSD11B1L, IL13, ATP9B, APOE, IL27RA, DBNL, FCGR3A, CCDC9B, SYMPK, GGA1, GPR26, MYADML2, OR52N5, ELANE, TUBB3, EDN3, NAALADL2, AGT, TIGD5, ESYT1, ZNF354C, NECTIN3, CMTR2, DDX54, TECTA, FAM149B1, STAB2, SCRIB, LOXHD1, CDH26, QRFP, CEP85, TRAM2, HECW2, OAS2, KRT33A, UGT2A1, TFR2, CYP2A6, C5AR1, PARP10, RUFY4, AMIGO2, DLL1, CFAP61, SYPL1, LENG9, LARS2, LLGL1, SMTN, RAB44, ZHX2, BAZ2B, FBXO15, SBK1, RGS3, OR4L1, TRMT1, TNFRSF19, IL32, GLP1R, CBARP, MICU1, NKAIN3, CNTNAP4, BSN, PPP1R17, NSMCE2, SH3PXD2B, TXLNA, DRD3, ATG101, CDH19, CYP2A7, IFT27, STRC, TMC8, IGSF9B, ASGR1, NUDT4, SCP2, CDH12, NNAT, ACTG2, TBX3, KLHL42, HDAC6, ITGB1BP1, AFG2A, NOC3L, TNC, KRTAP10-12, MAGEB5, PDE6A, KLK6, GLI2, TCAP, SLC37A1, PWP2, ANKS6, NTSR1, LAMC3, BCKDK, PPP2R2C, NAPB, FAM234A, GNPTAB, CDKN2A, NIPA1, SLC16A11, MMP9, ZWILCH, NFIB, TSPAN33, PCDH18, NAA40, SBNO1, WDR64, LIN52, SLC11A1, SCML1, CHMP1A, FRG1, LILRB2, PTPRT, TRAT1, MBOAT1, FREM3, ADH1A, FBXO32, IFT140, TNRC6C, SLC35D1, PDE4A, COL12A1, VARS1, XPO5, PGS1, TMC6, IRX3, MRGPRX2, DROSHA, OR5D16, BPI, THEM6, CLTB, PKN2, SLC38A10, RAB13, P2RY1, STX1A, VAX2, EP300, ITPRID2, CCL5, BORCS8, CYB561D1, PRSS38, CIMAP1C, DAP, FBN2, CTNND2, SMR3A, PGLYRP2, TRIM25, ADAMTS9, TPRX1, AGPAT5, TBX1, PRR5, POU2AF3, LILRB1, CYP2F1, UPK3B, CEACAM20, OSBPL8, MPPED1, KIF18B, DDX59, B3GALT6, TCERG1L, MTHFD1L, BRAT1, CLEC16A, CCND1, DRC4, KEL, MROH2B, ESPL1, KDM1B, CDK5R1, KDM2B, CCR5, GPX7, HPGDS, OR1N1, SNCA, ZNF808, IGFN1, MRPL23, COL1A2, RFNG, RTN4R, KIF17, MYL2
Column: 10815_2019_1438_MOESM2_ESM.xlsx-Sheet1-HGNC_Symbol

Paper: PMC6541584
